Source: Rummagene, which extracts columns of genes from supplementary tables. Genes are given as human symbols even where the study used another organism, and not in the table's order.

Genes (6): NLGN2 DAB2 PKD1 PDZD2 PRUNE1 PLK1
Column: JIAPS-29-529.nxml-Table_3-Gene; JIAPS-29-529.nxml-Table_3-Ensemble_ID

Paper: PMC11521235
